Paper: PMC6949094
Source: Rummagene, which extracts columns of genes from supplementary tables. Genes are given as human symbols even where the study used another organism, and not in the table's order.

Column: aging-11-102582-s002..docx-0-Gene_name
Caption: 520 significantly regulated unique proteins and are positively related to the concentration of sorafenib (**Supplementary Table 1**)
Genes (508): AAAS, ABCB6, ABCB7, ACACA, ACAT1, ACO1, ACOT1, ACSS1, ADAM9, ADCY9, ADH4, ADRM1, AFDN, AGMAT, AGXT, AHCTF1, AHCYL2, AIFM1, AK3, ALDH1L1, ALDH9A1, ALG5, AMDHD1, ANO6, ANXA11, ANXA3, ANXA7, AQR, ARAP1, ARFGAP2, ARFGEF1, ARFIP2, ARG2, ARHGAP29, ARHGAP35, ARID3A, ARSA, ASAH1, ASPSCR1, ATL2, ATM, ATP1B1, ATP2A3, ATP5F1B, ATP5F1C, ATP5PD, ATP6V0A1, ATP6V1B2, ATP6V1E1, ATP6V1F, ATP6V1G1, ATRN, AUP1, AURKAIP1, B2M, BCCIP, BHMT, BRCC3, BRK1, C16orf89, C1QBP, C2CD5, C2orf69, C4BPA, C8B, CAD, CALR, CAMK2D, CAP1, CAPN1, CARS2, CCDC91, CCDC93, CCNY, CDC16, CDC27, CDKN2AIP, CENPU, CETN2, CFI, CGREF1, CHCHD6, CHD5, CHMP4B, CLASP2, CLCN6, CLCN7, CLPB, CLPTM1, CLYBL, CNNM4, CNOT2, CNOT3, CNOT6L, CNPY3, COBLL1, COG5, COLGALT1, COMT, COPS4, COPS6, COPS7B, COQ3, COX6B1, COX6C, CPQ, CPSF4, CPVL, CRELD2, CRTAP, CRYL1, CSNK2A1, CTAGE6, CTBS, CUL4B, CUTA, DDI2, DDX1, DDX20, DDX27, DDX41, DDX47, DDX54, DHFR, DHX37, DIABLO, DMAP1, DNAJA1, DNAJA2, DNAJA3, DNAJB1, DNAJB11, DNAJC10, DNAJC13, DNAJC19, DNAJC7, DUT, DYNC1I2, DYNC1LI1, E2F6, EAPP, EIF2AK2, EIF2AK3, EIF2B2, EIF5A, ELAC2, ELF1, ELMOD2, EMC2, ENO2, ENOPH1, ENPP1, ENTPD2, EPS15L1, EPS8, ERCC6L, ERGIC3, ERLEC1, ERLIN2, ERP44, EXOSC1, EXOSC10, EXOSC2, EXOSC6, F13A1, FAM8A1, FARP2, FDX1, FGB, FH, FIP1L1, FKBP9, FLAD1, FLOT1, FUNDC1, FXN, FXR1, GAK, GALNT1, GANAB, GCAT, GCC1, GFM2, GGH, GGT1, GID8, GLCE, GLS, GNE, GNPNAT1, GPKOW, GPS1, GRPEL1, GSDME, GYG1, HADH, HADHB, HDAC2, HINT2, HIP1R, HMBS, HMG20A, HP, HSD17B11, HSD17B7, HSD3B7, HSPA12A, HSPA14, HSPA4L, HSPB1, HYOU1, IDH3G, IGF2BP2, IKBKG, INTS9, IPO7, IQSEC1, ISG15, ITGA1, ITGA2, ITGA6, ITM2B, ITPR2, ITPRID2, KDELR1, KIAA1671, KIF20A, KRT1, LAMB1, LANCL1, LARP4B, LDHD, LGALS3BP, LMF2, LMNA, LPCAT2, LRBA, LRP1, LRPAP1, LSM8, LUC7L, LYPLA2, LYRM4, MAN2B1, MCAT, MCCC1, MCEE, MCRIP2, MED1, MED6, MESD, MICOS13, MINPP1, MNS1, MOCS3, MOGS, MPHOSPH6, MPP7, MPST, MRI1, MRM3, MRPL13, MRPL24, MRPL30, MRPL4, MRPL40, MRPL41, MRPL42, MRPL49, MRPL50, MRPS10, MRPS22, MRPS25, MRPS26, MRPS31, MRPS6, MRRF, MT1G, MYEF2, MYH10, MYH14, MYL6, MYO1D, NAAA, NCAPG, NCBP2AS2, NCBP3, NCOR1, NDUFA5, NDUFA6, NDUFAF1, NDUFB8, NDUFS3, NDUFS8, NDUFV2, NFATC2, NFU1, NIPSNAP1, NKRF, NLE1, NOC3L, NOTUM, NPC2, NR3C1, NRAS, NTPCR, NUDCD1, NUDT1, NUDT4, NUP37, NUP43, NVL, NXN, OPLAH, ORC2, OS9, OSBPL9, PAAF1, PABPC1, PABPN1, PAPOLA, PARK7, PCBP2, PCCA, PCCB, PCM1, PDHX, PDLIM5, PDXK, PELP1, PEX11B, PEX3, PHEX, PIGK, PIK3C3, PIP4P1, PKLR, PLA2G12B, PLPBP, PLXNB1, PNISR, PNPO, PNPT1, POGLUT3, POLDIP2, POLR2I, POLR2J, POU2F1, PPAN-P2RY11, PPP1R12A, PPP1R2, PPP6C, PRDX4, PRNP, PROC, PRPF31, PRPF38A, PRPF39, PRRC1, PSAP, PSMC4, PSMC5, PSMD10, PSMD14, PSMD2, PSMD3, PTPN1, PTPRU, QDPR, RAB11FIP5, RAB17, RAB23, RAB2B, RAB39B, RAB3GAP2, RAB4A, RAB5A, RAB7A, RABGGTA, RAE1, RAI1, RAI14, RALB, RANBP3, RAP2B, RBM25, RBM28, RBMY1B, RBP4, RCN1, RCOR3, RDX, RETREG3, RIOX2, RNASET2, RNF114, RNF2, RPAP1, RPAP3, RPL18A, RPL21, RPUSD2, RPUSD3, RTKN, RTN4IP1, RUFY1, SCAMP1, SDF2, SDHB, SEPHS2, SERPINA7, SF3B5, SFXN1, SGTA, SH3BGRL3, SIL1, SKIC8, SLC30A1, SLC3A2, SLC46A1, SLIRP, SMARCD2, SMYD2, SORT1, SOWAHC, SP1, SPAG9, SPART, SPC24, SPC25, SPRYD4, SRRM2, STOML2, STXBP3, SUDS3, SUGP1, SUGT1, SUMF2, SUOX, SYNRG, TAB1, TAF1, TAF5L, TAF6, TAGLN2, TBC1D15, TBL1XR1, TCAF1, TGFBI, TGM2, THOC6, TIMCC, TIMM10, TIMM13, TIMM17B, TIMM29, TIMM9, TIMP3, TJP2, TK1, TM9SF2, TMEM115, TMEM14C, TMEM165, TMEM179B, TMEM87A, TMPO, TMTC3, TOE1, TRAPPC5, TRIM25, TRIP4, TRMT1, TRMT11, TRMT61B, TSLIG3B, TSNAX, TSR1, TUBG1, TXNRD2, UBXN1, UFSP2, UGT2A3, UQCC2, UQCRFS1, USP36, USP5, USP9X, UTP11, UTP15, VAV2, VBP1, VPS51, VTI1B, WDR18, WDR26, WDR4, WDR77, WDR82, WEE1, WTAP, XAB2, XPO4, YBX3, YTHDC1, ZBTB10, ZNG1F, ZPR1
